Source: Rummagene, which extracts columns of genes from supplementary tables. Genes are given as human symbols even where the study used another organism, and not in the table's order.

Genes (170): ABAT, ABCA10, ACADVL, ACAT2, ACE, ACER2, ACOX3, ADCY7, ADH1B, ADH4, ADIPOR2, ADRB1, AGA, AGPS, AKR1C3, AKT1, ALDH2, ALPI, ANAPC1, AOC3, ARAF, ASL, ATG4B, ATP1A1, ATP6V0A1, ATP6V1G2, B4GALT4, BAD, BRAF, CCL3, CCL5, CD28, CDK1, CHPF2, CHST13, CLCA4, COMP, COX8C, CREB3, CREBBP, CRHR1, CTF1, CTTN, CYP11A1, CYP27A1, CYP4F2, CYP7A1, DDC, DDX42, DGKZ, DPYS, DYNLL1, EHMT2, ELOC, FADS2, FBP1, FCER1A, FCGR1A, FCGR2C, FDFT1, FH, FN1, FUT3, FXYD2, FZD4, GK2, GLS2, GMDS, GNMT, GP5, GSTA5, GTF2A1, GUSB, GYS2, HADHA, HEXB, HK1, HK2, HNF4G, HRH4, HS2ST1, IARS1, ICA1, ICAM1, IFNA1, IFNA2, IGF1R, IL4I1, IMPDH1, INPP5B, ITGA3, JMJD7-PLA2G4B, JUP, LBP, LEF1, MAP2K2, MAP3K1, MAP3K20, MAPK10, MAPK9, MGAT3, MLH1, MMP2, MS4A2, MTHFD1L, MYL7, NAGA, NKX3-1, NME6, NUDT12, OXCT1, P2RX4, P4HA2, PAH, PAK2, PAPSS1, PDCD1LG2, PDE1A, PER1, PHPT1, PIGG, PIWIL3, PLA2G2E, PLCB4, PML, PMS2, PMVK, POLE3, POLR2J, POLR3GL, POLR3K, PPP3CC, PPP3R2, PRDX5, PRPF19, PSEN2, PSMD7, PTDSS1, PTPN6, RAD50, RFC4, ROCK1, RPA1, RPA3, RPS11, RRM2B, RYR2, SARS2, SCNN1B, SEC61G, SERPINA1, SHMT1, SKIC3, SOCS3, SOD1, SPAM1, ST6GALNAC1, TAP1, TBKBP1, TCF7L1, TNFSF13B, TOMM40L, UGT2A1, UGT2B28, ULK1, UNG, VAMP1, VAV1, WNT2B, WNT3A
Column: Data_Sheet_2.xlsx-Table_S9-Unnamed_12
Caption: of DEGs is shown in Supplementary Figure S1, and all DEGs are listed in **Supplementary Table S1**  Click here for additional data file

Genes (166): ABCD4, ABLIM3, ACAA2, ACAT1, ACAT2, ACHE, ACOX3, ACTN1, ACY3, ADCY5, ADGRB1, ADH1B, ADH5, ADRA2C, ADSS2, AGTR2, AIM2, AKR1C3, AKT2, ALDH6A1, ALDH9A1, AMACR, ANAPC1, ANAPC10, APC2, ARHGEF7, ATP2A3, ATP6V0B, ATP6V1G2, BLVRB, BRAF, BUD23, CACNA1A, CACNG8, CCL27, CCL4, CETN2, CHST15, CHST4, CLOCK, COASY, CTSW, CXADR, CYP2C18, DAD1, DCTN2, DHDDS, DVL3, EHHADH, EIF4EBP1, ELOB, EPB41L3, ETV6, FADD, FCGR1A, FGF3, FMO4, FUT2, FZD8, GADD45G, GALNT9, GLA, GLUD1, GLUL, GOT1, GRIN1, GRM1, GSTZ1, GTF2B, H2AC21, HADH, HGSNAT, HK1, HK2, HLA-C, HLA-DMB, HMGCL, HS6ST2, HSPA5, ICOS, IFNA1, IFNG, IGF1R, IKBKB, IL4I1, IMPDH2, INPP4A, INPP5A, INPP5D, INS, IRAG1, ITGA2B, ITGA4, ITGA9, JUP, LMNA, LSM6, MAN2C1, MAP2K1, MAP3K3, MAPK10, MECOM, MGST2, MT-CO3, MTHFD1, MTHFD1L, MTMR1, MTOR, NCBP1, NKX6-1, NOD1, NT5C1B, OR52K1, PAPSS2, PECR, PFKFB3, PIGZ, PLA2G6, PLAUR, POLD3, POLR1B, POLR1D, PPP3CC, PRKAA2, PRKAG2, PRKCA, PRKCD, PRKCG, PSEN1, PSMA5, PTK2, RAC2, RAD51, RARS2, RFC4, RHEB, RIPK1, ROCK1, RPS12, RPS6KA6, SC5D, SCNN1A, SDHD, SHC4, SHMT1, SLC27A1, SMS, SPDYC, ST8SIA1, STAM, STIP1, SULT1A2, TACR3, TAF4, TGFA, THBS4, TKTL2, TNF, TNFSF14, UGCG, UGT1A9, UXS1, VAMP3, VEGFC, WNT11, XRCC6
Column: Data_Sheet_2.xlsx-Table_S9-Unnamed_13
Caption: of DEGs is shown in Supplementary Figure S1, and all DEGs are listed in **Supplementary Table S1**  Click here for additional data file

Genes (167): ABCA3, ACAA2, ACAT1, ACP1, ACSL6, ACSS1, ADH1C, ADRB1, ALDH1A3, ALDH2, ALDH3A2, ALDH7A1, AQP3, ARPC4, ATM, ATP1A3, ATP1B2, ATP5PO, ATP6V0B, B3GALNT1, B3GALT4, B3GAT3, B4GALT7, BAD, BDH1, BMAL1, BNIP1, BRAF, CA8, CACNG6, CARD6, CES2, CHST12, CKB, CLTCL1, COL4A6, CRH, CX3CR1, CYP2C18, CYP7A1, DAPP1, DCXR, DEGS2, DGAT2, DGKE, DPYD, ERBB2, EXOSC3, F7, FCER1A, FCSK, FGF4, FUT1, FZD6, FZD9, GALNS, GALNT7, GCAT, GNPNAT1, GP9, GPAA1, GPT, GRIN2A, GSTP1, GTF2A2, H3C14, HAO2, HHIP, HK2, HK3, HLA-B, HLA-DMB, HNF1A, HSD11B2, ID1, IGF1R, IKBKB, IL15RA, IL21R, IL4I1, IMMP2L, INPP5D, INPPL1, ITGA3, ITGAL, ITPR3, JMJD7-PLA2G4B, KDELR2, KIR2DL2, KMT5A, LAP3, LDHB, LGMN, LIG1, LIPA, LMNA, MAN2B2, MAP2K1, MAP2K2, MAP3K4, MAP3K8, MGAT2, MTHFD1, MVD, MYH13, MYH14, MYL7, NARS1, NLN, NRF1, NT5C3A, OGDH, OR52I1, P2RX5, PAFAH1B3, PAK4, PCNA, PDGFRB, PDPK1, PGD, PGF, PHYH, PIP5K1A, PIWIL2, PLA2G10, PLA2G2C, PLA2G2E, PLA2G3, PLCB3, PNPT1, POLD3, POLR2K, PPP3R1, PPP3R2, PRDX6, PRF1, PRKAA1, PRKCD, PRKDC, PRPS2, PSMD8, PTCRA, PTGES2, PTK2, RAC3, RFC5, RNASEH2B, RPL36AL, RYR2, SCD, SCD5, SF3B1, SIKE1, SNAI1, SPRY4, ST3GAL3, TLR6, TNF, TP73, TRMT11, TUBB2A, UBE2S, UGT1A5, UNG, VEGFB, WNT10B, WNT9B
Column: Data_Sheet_2.xlsx-Table_S9-Unnamed_14
Caption: of DEGs is shown in Supplementary Figure S1, and all DEGs are listed in **Supplementary Table S1**  Click here for additional data file

Genes (160): ABCB11, ABL1, ACADM, ACP2, ADH1A, ADH1B, ADH1C, ADH4, ADSL, AFMID, AGK, ALG12, ALOX15B, AMPH, ANAPC1, ARSA, ATP2A2, ATP6V0B, ATP6V1G3, ATR, BRAF, CA14, CACNA1B, CACNG6, CCL13, CCL5, CD14, CEL, CHST7, COMP, COX5B, CREB3, CREB3L1, CYP8B1, DCLRE1C, DCTN2, DDO, DGKZ, DIAPH1, DVL2, ENOPH1, ENPEP, ERBB2, EXOSC1, FGF1, FOXA3, FUT8, FZD7, GABARAPL2, GALT, GCNT4, GFPT1, GRM1, GSTZ1, H2AC19, HADH, HADHA, HEXA, HGS, HIF1A, HK1, HLA-C, HLA-DMA, HLA-DMB, HMGCR, HS3ST1, HSPA1A, ID2, IDUA, IFNA1, IFNA17, IGF1R, IHH, IKBKB, IL15, IL22, IL7R, ILK, INPP5B, ITGA9, KCNJ1, KIR2DL3, KITLG, LARS2, LDHB, LDHC, LGMN, MAGOH, MAP2K1, MAP2K2, MAP2K4, MAP3K4, MAP3K7, MAPK11, MARS2, METTL2B, MGST1, MT-CO2, MTR, MYD88, NANS, NCF4, NEIL1, NEU3, NMRK1, NOS3, NRCAM, OR51D1, PANK2, PDPK1, PFKFB2, PGF, PHGDH, PIGU, PIM2, PLA2G10, PLA2G2D, PLA2G2E, PLA2G6, PLAU, PLCB4, POLR2J2, POLR2K, POMC, PPP3CC, PRKCE, PSMA4, PSME3, PTK2, PTPRN2, RAC2, RAD50, RBKS, RFC5, ROBO1, RPA1, RPA2, RPS13, RRAS2, RXRB, SCD, SDHB, SEC61A2, SERPINB5, SLC4A4, SMC1B, SNW1, ST8SIA5, STX3, SULT1E1, SYNJ2, TACR1, TAF11, TAT, UBE2O, UCKL1, UGT1A9, UROS, VAV2, WASL
Column: Data_Sheet_2.xlsx-Table_S9-Unnamed_15
Caption: of DEGs is shown in Supplementary Figure S1, and all DEGs are listed in **Supplementary Table S1**  Click here for additional data file

Genes (166): ABCD3, ACP5, ACSL6, ACSM1, ADA, ADCY3, ADCY5, ADH5, ADRA2A, ADRB3, AKT1, ALDH3B1, ALDH7A1, ALDOA, ALOX15, ANAPC7, APH1A, ATIC, ATP1A2, ATP1B3, ATP2A2, ATP6V1G3, B3GALT6, BCAT1, BCO1, BHMT, BRCA2, C9, CACNG7, CASP1, CCL11, CCL4, CDC40, CHST6, COL4A1, COX4I1, CPA3, CREB3L1, CREBBP, CTSS, CXCL8, CXCR2, CYP2S1, CYP39A1, DDC, DGKD, DHDH, DHODH, DMGDH, DOCK2, ECHS1, EDC4, EIF4EBP1, ETNK1, F10, FADD, FARSB, FGD3, FGF2, FZD1, G6PC2, GALNT11, GBA3, GCNT2, GLUD1, GPT2, GRIN2B, HACD1, HADHB, HCCS, HEXA, HEXB, HK1, HLA-B, HLA-C, HLA-DMA, HNF4A, HS3ST3B1, HSD11B1, HYI, IBSP, ICOSLG, IDH3A, IDI1, IFNG, IGF1, IKBKB, IL9, INS, ITGA11, ITGA2B, ITGAM, ITPR3, JAK1, JMJD7-PLA2G4B, LDHD, LY96, MAP2K1, MAP2K2, MAP3K8, MAPK9, MCEE, MDM2, MGST3, MIF, MLH1, MMP9, MT-CO1, MTMR1, MYH1, NDUFS7, NME6, NOS2, NRAS, NT5C1A, OGDH, OR2J2, OXA1L, PCNA, PDPK1, PGAP1, PIK3C3, PIP4K2B, PIWIL1, PLA2G10, PLA2G2A, PLA2G3, PLA2G4B, POLE2, POLR2L, PPP3CC, PSMA3, PTPN6, RAC2, RAD23B, RIPK1, RPA1, RPA3, RPL35A, RPRM, RPS6KB1, RXRB, RXRG, SCLY, SENP2, SETMAR, SLIT2, SMO, SPHK1, TAF12, TAS2R5, TGFA, TKFC, TM7SF2, TUSC3, UBE2M, UCP1, UGDH, UGT2B11, UPB1, UST, VAMP2, VPS37C, WASF2, WNT9A, WNT9B
Column: Data_Sheet_2.xlsx-Table_S9-Unnamed_16
Caption: of DEGs is shown in Supplementary Figure S1, and all DEGs are listed in **Supplementary Table S1**  Click here for additional data file

Genes (161): AARS2, ABCA2, ACAA1, ACO2, ADCY4, ADH1C, ADH7, ADRA2B, AGPAT3, AGPS, AHCYL1, AKT1, AKT2, ALDH3B2, ALDH7A1, ALDH9A1, ALDOC, ANAPC11, AP4S1, ARPC5, ATP1A4, ATP2A3, ATP6AP1, B3GNT3, BAD, BAX, BCAT2, BRAF, CA9, CACNG7, CCL13, CCL8, CCND1, CD34, CD36, CD40LG, CFLAR, CGA, CH25H, CHP2, CHST13, CNOT3, COL4A2, CREB3, CTSG, CTTN, CXCL8, CYB5R3, DBI, DDO, DGKE, EXOC7, F9, FCGR1A, FGF21, FZD3, FZD4, FZD8, GCNT1, GLA, GLS, GOT2, GRB2, GRID2, GRM1, GSTA3, GSTO1, GUSB, HADHA, HADHB, HAGHL, HEXA, HK2, HK3, HLA-A, HLA-B, HLA-C, HLA-F, HMGCL, HS3ST2, HSD17B2, IFNA21, INPP4A, INS, IRAK4, ITGA4, JMJD7-PLA2G4B, KAT2A, LEF1, LY96, MAN1C1, MAP2K1, MAP3K8, MAPK10, MAPK9, MAS1, MSH6, MT-ATP6, MT-CYB, MTHFR, MTMR2, MVB12B, MYH14, NCF2, NDUFS7, NKX2-2, NOS1, NSDHL, OGDH, OR8I2, PAFAH2, PARP4, PDPK1, PFKFB1, PGF, PIGT, PIP5K1B, PLA2G12A, PLA2G4A, PLA2G4B, PLCD3, POLD3, POLR1D, POLR3H, PPM1D, PPP3R1, PSMA2, PTK2, QPRT, RAC2, RAC3, RB1, RBL2, RBX1, RDH10, ROBO2, RPA2, RPA4, RPL37A, RPS6KB2, RPTOR, RXRA, RYR2, SDHC, SEC11A, SF3B3, SGPL1, SGSH, SHC4, SHMT2, SOD1, STX10, TAF5L, TGFA, TPH1, TPMT, UBE2Q2, UGT2A1, UGT2B11, WNT10A, WNT9A
Column: Data_Sheet_2.xlsx-Table_S9-Unnamed_17
Caption: of DEGs is shown in Supplementary Figure S1, and all DEGs are listed in **Supplementary Table S1**  Click here for additional data file

Genes (155): ABCC2, ABL1, ACOX1, ACSS1, ADAM17, ADH1A, ADH4, ADSS1, AKR1B10, AKT1, AKT2, ALDH3A2, ALDH9A1, ALDOB, ANAPC5, ANAPC7, AOC3, ARPC4, ATG5, ATP1B1, ATP1B2, AWAT2, B3GALT5, BAD, BAX, BID, BRAF, CA1, CACNA1A, CACNG8, CARD8, CCL7, CD19, CD276, CD40, CDK1, CDO1, CHAD, CLDN20, CNOT2, COX8C, CREB1, CREBBP, CSGALNACT2, CUL1, CXCR1, CYP26A1, CYP3A43, CYP4A22, DBH, DBT, DDB2, DGKD, DPM2, DVL1, ERBB2, FLCN, GALNT8, GANC, GFPT1, GGT7, GNAT3, GOT2, GRIN2C, GSTM1, GSTP1, GUSB, H3Y1, HADHA, HEXB, HLA-B, HLA-C, HLA-DMB, HLA-DPA1, HLA-E, HLA-G, HS6ST1, HSD17B3, IDH2, IFNA6, IL12B, IL17RB, IL4I1, INS, ITGA3, ITGA4, ITGA5, ITGB2, LAMP2, LEF1, MAP2K1, MAP3K1, MAP3K7, MAPK10, MAPK9, MME, MT-CYB, MYH15, MYL12A, MYL6B, NAMPT, NAT1, NEU3, NR1H3, NRAS, ONECUT1, OR2D2, P2RX1, PARP3, PARVG, PIGK, PIKFYVE, PIP4K2B, PLA2G2A, PLA2G2E, PLA2G2F, PLA2G6, PLXNA1, PNPT1, POLR1E, POLR2L, PPARG, PRKACA, PRKCG, PRKCQ, PSMF1, PTGS2, PTPRJ, RAB5B, RIPK1, RNASEH1, RPA3, RPA4, RPS15, RXRG, SHMT2, SOAT2, SOD1, SPCS1, SPDYC, SPIRE2, SRR, SRSF9, TACR2, TAF13, TFPI, TGFB1, TPM2, TREH, UCHL1, UGP2, UGT2B10, VAMP7, WNT4, YARS1
Column: Data_Sheet_2.xlsx-Table_S9-Unnamed_18
Caption: of DEGs is shown in Supplementary Figure S1, and all DEGs are listed in **Supplementary Table S1**  Click here for additional data file

Genes (157): ABCC11, ABL1, ABO, ACIN1, ACOT1, ACSL6, ACY3, ADH5, ADH6, ADH7, AGPAT4, AICDA, AKT1, AKT2, AKT3, ALDH3A2, AMY1A, ANAPC5, APIP, ARPC5, ARRB2, ATP1B3, ATP6AP1, AVPR2, B3GAT2, BACE2, BAD, BBOX1, BID, CACNG6, CCL11, CCL3L3, CCL7, CD40, CES5A, CFTR, CPEB1, CREBBP, CSNK1G3, CXCL8, CYP21A2, DDC, DPM1, DPYS, ECHS1, F8, FCER2, FCSK, FPGT, FTMT, FZD6, GALNT14, GGT5, GLS, GLUL, GNG13, GP5, GPR35, GPX7, GSTA5, GTF2IRD1, GZMB, H4C9, H6PD, HADHA, HLA-A, HLA-B, HLA-DMA, HLA-DMB, HS3ST3A1, ICOS, ICOSLG, IDH1, IFNG, IL12B, IL1B, IMPA1, INPPL1, INS, ITGA2B, JAK3, JMJD7-PLA2G4B, KIT, LCT, LDHB, MAP2K1, MAPK10, MAPK11, MAPK9, MDM2, MDM4, MMP2, MT-ATP8, MT-CO3, MT-CYB, MYL7, NAGLU, NARS2, NEDD4L, NEUROD1, NME1-NME2, NOS2, NRAS, NRG3, NT5C, OR2D3, PARP2, PCCB, PCYT1A, PDGFD, PDGFRB, PECAM1, PGAM2, PIGY, PLA2G10, PLA2G2E, PLA2G2F, PLA2G4A, PLA2G4E, PLA2G5, PLA2G6, POLD3, POLR2J3, POLR2K, POLR3H, PPP1R12A, PPP3R1, PRKACB, PSAT1, RAC3, RAD51C, RB1, RBL1, RFNG, RNASEH2C, ROCK1, RPA3, RPL37, RUFY1, RXRB, SEC11C, SHC4, SMPD4, SNAP47, SOD2, TG, TP53, TPM2, TUBA1B, UBE4A, UGT2B11, UGT2B7, ULK1, WASL, WNT2B, XRN1, XYLB
Column: Data_Sheet_2.xlsx-Table_S9-Unnamed_19
Caption: of DEGs is shown in Supplementary Figure S1, and all DEGs are listed in **Supplementary Table S1**  Click here for additional data file

Genes (153): AASS, ABCC6, ACO1, ACOT7, ACYP2, ADH5, ADH6, ADRB2, AFMID, AKR1B1, AKT2, AKT3, ALDH6A1, ALDH9A1, AMT, AMY1B, ARPC1B, ARPC4, ATP1A4, ATP5PD, ATP5PO, B3GNT6, B4GALT3, BAX, BHMT, BRCA1, BTK, CACNA1A, CADM3, CASP3, CCL8, CCR9, CD14, CGA, COL4A4, COX5B, CRB3, CREB3, CSGALNACT1, CYP2A13, CYP2C9, DGKH, DPYD, EDNRA, F11R, FBXO43, FCGR3B, FLT3, FZD7, FZD9, GAD1, GALK2, GANAB, GOT1, GRB2, GRIN2D, GSTA4, GSTO1, GYPA, HEMK1, HEXA, HIBCH, HIF1A, HK3, HLA-DMA, HLA-DMB, HLA-DPB1, HSD17B1, ID4, IFNA7, IL2, IMPA2, INS, IRAK4, ITGA3, ITGA7, JAK2, KHK, KLKB1, LAPTM5, LMNA, MAP2K1, MAP2K2, MAPK10, MAPK14, MAPK3, MAPK9, MAT2B, MCM4, ME1, MEFV, METTL2B, MGST2, MMP1, MPV17L, MRE11, MYC, MYH1, NANP, NCF4, NDST2, NFAT5, NMNAT3, NOS3, OR4K13, P4HA1, PARN, PDE11A, PDGFRB, PIGL, PIK3R4, PLA2G10, PLA2G12B, PLA2G1B, PLA2G5, PLXNA2, POLA2, POLB, POLD3, POLR1A, PRKACG, PRKCG, PSME4, PTK2, RAB5A, RAC2, RB1, RBPJ, RET, ROCK1, RPA2, RPL38, RPS6KA2, RXRA, RXRG, SEC22B, SGMS1, SHH, SMAP2, SPCS2, TAF9, TAS2R3, THRB, TPM1, TUBB4A, TXNL4A, UGT1A9, UGT2B10, UGT2B4, VAV1, VAV2, VTN, WNT11
Column: Data_Sheet_2.xlsx-Table_S9-Unnamed_20
Caption: of DEGs is shown in Supplementary Figure S1, and all DEGs are listed in **Supplementary Table S1**  Click here for additional data file

Genes (155): ABCC3, ACER3, ACLY, ACOX1, ACSL6, ADH1A, ADH1B, ADRB1, AKR1B1, AKT1, AKT2, AKT3, ALG1, AMY1C, AP1S3, APEX1, ARPC3, ARRB1, ATG7, ATP1B1, ATP1B2, ATP2A2, ATP6V1F, AWAT2, AXIN1, B4GALT2, BID, BLNK, BRAF, BRCA2, C1D, C1GALT1, CACNG7, CCL7, CD14, CD22, CD40LG, CDC14B, CHP2, CHST3, CLDN20, COX4I1, CR2, CREB3L3, CXCL8, CYB5R1, CYP19A1, CYP1A1, DTX1, ECHS1, EDN1, EHHADH, ERBB2, ERBB4, ETS1, FBP1, FCGR2A, FCGR3B, FOXA2, FZD8, G6PC1, GAD1, GAD2, GLDC, GNA12, GPX6, GRIN1, HAL, HK1, HLA-A, HLA-G, HMGCL, IARS2, IDS, IFNA17, IFNA8, IKBKB, IL13, IL1A, IL1B, INPP5D, ISG15, ITGA4, JMJD7-PLA2G4B, LCMT2, LDHAL6B, LEF1, MAP2K2, MAP2K3, MAP3K14, MAPK11, MAPK12, MAPK9, MAT1A, MDM2, ME1, MGST1, MLYCD, MMAB, MMP1, MT-CO2, MYL7, NCF2, NDST4, NDUFA2, NOS2, NRAS, OR4K2, PCNA, PGAM1, PIGV, PIP5K1A, PLA2G12B, PLA2G2A, PLA2G4B, PLA2G6, PLXNB3, PNLIPRP2, PNP, POLD3, POLE2, POLR2K, POLR3C, PRICKLE1, PRKCG, PRPS1L1, PSME3, PTK2, PTPRN, RAC3, RASSF1, RPA2, RPL14, RPS6KA3, RXRB, SEC62, SH2B1, SHC4, SMAD3, SMC1A, SPI1, TAF10, TAS2R9, TCERG1, THBS4, THPO, THRA, TPM1, UGT2A3, UPRT, VAMP4, VASP, VAV2, WNT1, WNT10B
Column: Data_Sheet_2.xlsx-Table_S9-Unnamed_21
Caption: of DEGs is shown in Supplementary Figure S1, and all DEGs are listed in **Supplementary Table S1**  Click here for additional data file

Genes (153): ABCC9, ACYP1, ADH1A, ADH1B, AKT1, AKT3, ALDH1A3, ALDH3A2, ALDH7A1, ALDH9A1, AMY2A, AQP1, ARNT2, ARPC1B, ARPC5, ARSB, ASNS, ATP1B3, ATP2A2, ATP5PO, ATP6V0A4, AXIN2, BAX, BRAF, C8A, CANT1, CD19, CD72, CERK, CHPT1, CHST12, CLTCL1, CREBBP, CSNK1D, CTBP2, CTSK, CXCR4, CYP17A1, CYP1A2, CYP26C1, DLD, DMD, ERO1A, ETS2, FECH, FLT1, FMO1, FPGT, GALNT18, GK, GNA11, GOT2, GRIN2A, GSTA5, GSTM4, GTF2H2, HADHA, HAO1, HLA-DMA, HLA-DPA1, HLA-DQA1, HS6ST3, HSD17B12, HSPA1L, HSPA5, ICOS, IFNA10, IFNA17, IFNA21, IKBKB, IL1R2, ITGA2B, ITGA4, ITGA5, IVD, KARS1, KRAS, LCMT1, LEF1, MAP2K1, MAP2K2, MAPK10, MAPK11, MAPK13, MAPK3, MAPK9, MASP1, MCM3, MDH2, MGAT4A, MT-CO1, MTMR2, NDUFA3, NFAT5, NFKB1, NMNAT2, NRAS, NSF, OR2AK2, P2RX3, PAPOLA, PAX4, PCCA, PIGB, PIK3R3, PIP5K1B, PLA2G2E, PLA2G2F, PLA2G4A, PLA2G4B, PLXNB1, PNLIPRP1, POLD1, POLL, POLR2B, POLR2L, PRKAG3, PRPS1, PTGS2, PTH2R, PTPRF, RAD23A, RAET1E, RB1, REC8, RPS15A, RPS6KA5, RPS6KB1, RXRG, SHC4, SMC1A, SMO, SPCS3, SSBP1, ST3GAL4, STAT5B, SYNJ2, TAS1R3, TAT, TIAM1, TNFRSF17, TP53AIP1, TPR, TUBB4B, U2AF2, UBE2K, UGP2, UGT1A4, UGT2B7, UROC1, VAMP8, VCAM1, WNT10B
Column: Data_Sheet_2.xlsx-Table_S9-Unnamed_22
Caption: of DEGs is shown in Supplementary Figure S1, and all DEGs are listed in **Supplementary Table S1**  Click here for additional data file

Genes (149): ABCG2, ACSM3, ADH1C, ADRB1, AGXT, AHCYL1, AK1, AKT1, AKT2, AKT3, ALDH3A2, ALDH7A1, ALDH9A1, ALDOC, ALG10B, AP4B1, ARPC3, ATP12A, ATP1A4, ATP1B4, ATP6V0A4, AXIN1, B3GAT3, B4GALT4, B4GALT7, BCKDHB, BRAF, C9, CA13, CACNA1D, CASP3, CBS, CCL25, CD40, CDC14A, COX8C, CXCL14, CYP11B2, CYP1B1, CYP2C19, CYP3A7, DCTN5, DDX6, DERA, DLD, DTX2, DUSP16, EMD, FAU, FLT4, FMO2, FZD9, GALNT12, GAMT, GGCT, GK2, GNA11, GNA13, GRIN2B, H3-4, HACD2, HEXB, HK2, HLA-DQA2, HLA-F, HMOX1, HSD11B2, HSD17B4, HSPA1B, IFNA13, IFNA21, IFNA6, IKBKB, IL7R, ISYNA1, ITGA3, ITGA7, ITGB1, JAK1, LAP3, MAP3K1, MAPK10, MAPK11, MAPK12, MAPK13, MAPK3, MBOAT1, MCM6, MDM2, MGST2, MLST8, MT-CO2, MYH15, NDUFA1, NFKB1, NFKBIB, NME4, NOS1, NRAS, NT5E, OR4N5, PCNA, PDX1, PGM1, PIGX, PIP4K2B, PLA2G10, PLA2G2A, PLA2G2C, PLA2G5, PLA2G7, PNLIP, POLD1, POLD2, POLR3A, PRNP, PSMB10, PTH1R, PTK2, PYGB, RAB23, RAG2, RBL2, RBM17, ROCK1, RPA4, RXRA, SCIN, SEC61A1, SEMA3G, SIGLEC1, SMPD2, SMS, SPIRE1, STAM, STAT5A, TAS2R1, TGFA, TNFSF11, TRMT11, TUBB3, UBE2D4, UGT1A1, UGT2B11, UGT2B4, ULBP3, WARS2, WASF1, YKT6
Column: Data_Sheet_2.xlsx-Table_S9-Unnamed_23
Caption: of DEGs is shown in Supplementary Figure S1, and all DEGs are listed in **Supplementary Table S1**  Click here for additional data file

Genes (148): A2M, ABCC4, ACAD8, ACTN4, ADH4, AGMAT, AHCYL2, AKR1B1, AKT1, AKT2, AKT3, ALDH3A2, ALDH3B1, ALDH7A1, AP3B1, APOA5, ARPC1B, ASMT, ATP1B1, ATP6V0A2, AVP, AXIN2, B3GAT2, BAX, BRAF, BTRC, C7, C9, CACNA1E, CADM1, CASP6, CD79A, CHP2, CRAT, CSNK1A1, CTBP1, CTH, CYP11B1, CYP2C8, DCP1A, DGAT1, EDNRB, ENPP7, ERBB2, EXO1, FCGR3A, G6PD, GAD2, GALNT2, GLUL, GRB2, GSTM3, HEXA, HK3, HLA-DQB1, HLA-E, HMOX2, HSD11B1, HSPA2, IAPP, IFNA14, IFNA6, IFNA7, IL12A, IL12B, IL23A, INPP5J, ITGA2B, ITGA4, ITGA5, ITGB1, ITPR3, KCNB1, KMT5B, LDHAL6B, MAML1, MAP2K1, MAP2K2, MAP3K7, MAPK11, MAPK13, MCM5, MDH1, MDM2, MGST1, MGST3, MME, MMP9, MSH6, MT-ATP6, MT-CO1, MTAP, MUS81, MYL12A, NADK, NFKBIA, NFKBIB, NME1, NME1-NME2, NRAS, OR2L3, PAK6, PIGA, PLA2G2D, PLA2G2F, PLA2G6, POLD2, POLR3G, PRKCG, PRKX, PRPF38B, PRSS3, PSMB9, PSPH, PTGS2, PYGB, PYGM, RAC2, RAC3, RAG1, RAPGEF1, RB1, RPA4, RPSA, RXRA, SCIN, SLC9A3, SMAD4, SNAP23, SOS1, SPP1, SRP72, ST3GAL3, STT3B, TACR1, TAF7, TARS3, TCF7, TNFRSF17, TNFRSF1B, TP53I3, TPO, UBOX5, UGT1A1, UGT2A3, UGT2B17, VAV1, WNT4
Column: Data_Sheet_2.xlsx-Table_S9-Unnamed_24
Caption: of DEGs is shown in Supplementary Figure S1, and all DEGs are listed in **Supplementary Table S1**  Click here for additional data file

Genes (147): ABCC5, ACACB, ACSM4, ADCY4, ADH4, ADIPOR1, AGXT, AK2, AKT1, AKT2, AKT3, ALDH7A1, ARPC3, ATP6V0D1, B3GALT2, B4GALT2, BET1L, C1QB, CACNA1B, CALML5, CCL14, CD3D, CR1, CREB3L2, CSF2, CSNK1G2, CTBP2, CTF1, CTH, CTNNA1, CYP2B6, CYP2C9, DDB1, DEGS1, DLAT, ECHS1, EMD, ERBB3, ERBIN, EXTL1, FCGR3A, FGFR1, FMO3, GALNT3, GLYCTK, GOT1, GPLD1, GRIN2C, GSTM2, GTF2H1, GUCY1A2, HK1, HK2, HLA-A, HLA-DMB, HLA-DPB1, HLA-G, HSD17B6, IFNA16, IFNA7, IKBKB, IKBKE, IL11RA, IL1A, INPP5K, ITGA11, ITGA7, KIR2DS5, KLHL9, LAMP3, LARS1, LDHAL6B, MAN1A2, MAP2K1, MAP2K2, MAPK13, MAT2B, ME2, MGST3, MT-ATP8, MT-CO2, MT-CO3, NEFM, NFKBIA, NFKBIE, NHERF2, NIT2, NME2, NNMT, NOS2, NR5A2, NTRK1, OR4K17, PAOX, PDGFRB, PFN1, PGF, PGM1, PIKFYVE, PIWIL4, PLA2G12B, PLA2G2A, PLA2G2E, PLA2G4A, PLCD3, PLPP1, PMAIP1, POLA2, POLE, POLR3B, PRF1, PRG2, PRKX, PRSS2, PSMD2, PYGM, RASGRP3, RB1, RBL1, RELN, RPS16, RPS6KB1, RPS6KB2, RXRB, SEMA3F, SKP1, SMAD3, SNCAIP, SRP68, STAT5B, STAT6, SUCLG1, SUV39H1, TACR2, TAS2R16, THOC1, THY1, TOP3A, TPM2, UCP1, UGT1A3, UGT1A4, UGT2B11, WASF3, WNT10A, WNT9B, ZCCHC7
Column: Data_Sheet_2.xlsx-Table_S9-Unnamed_25
Caption: of DEGs is shown in Supplementary Figure S1, and all DEGs are listed in **Supplementary Table S1**  Click here for additional data file

Genes (140): ABCA12, ACOX2, ACTG1, ADCY3, ADH5, AK4, AKT1, AKT2, AKT3, ALDH3B2, ALDH9A1, ALDOA, ALG10, APAF1, ASH1L, ATP5PD, ATP6V0A4, ATP6V1F, AXIN2, B3GALT1, BID, BRAF, C1QA, C8G, CCL15, CD19, CD3E, CD81, CDK4, CLDN20, CLTCL1, COX5B, COX7B, CSNK1E, CTBP2, DLD, DSC2, ENO1, EXTL2, F12, FCGR2A, FGFR2, FLT1, FTCD, GAA, GALNT17, GOT1, GRB2, GRIA2, GSTA3, GSTM5, HK1, HLA-DMA, HLA-DQA1, HLA-G, HMGCS2, HSD17B7, IFNA8, IKBKB, IL2, INPP5K, IQGAP1, ITGA11, ITGA3, ITGA5, KCNQ1, KRAS, LDHA, LPL, MAP2K2, MAP3K7, MAPK1, MAPK13, MAPK3, MAT2A, MCM7, MLYCD, MYC, MYLK, NCOR2, NEIL3, NFKB1, NFKB2, NME3, NODAL, NPY5R, NRAS, OGDHL, OR2L8, PAK6, PDPK1, PDX1, PFN2, PIDD1, PIGC, PIK3R5, PIKFYVE, PKLR, PLA2G10, PLA2G12A, PLA2G2A, PLPP2, PLRG1, POLE2, POLR2A, POLR3C, PPOX, PSMD3, PTGS1, PTGS2, PYCR1, PYGL, RAB11B, RAD54B, RNASE3, RPL27, RXRG, SARDH, SGPP1, SKP1, SKP2, SMAD3, SPHK1, STX18, SYNJ1, TAF6L, TAS2R4, TGFB2, TKTL1, TSC1, TUBB2A, UBR5, UGT1A10, UGT2A3, UGT2B15, UGT2B17, VARS1, VAV2, VPS37D, WNT9A
Column: Data_Sheet_2.xlsx-Table_S9-Unnamed_26
Caption: of DEGs is shown in Supplementary Figure S1, and all DEGs are listed in **Supplementary Table S1**  Click here for additional data file

Genes (139): ABCG1, ADCY2, ADCY3, ADH5, AKT1, AKT2, AKT3, ALDH1B1, ALDH3A2, ALDH4A1, ALDH9A1, ALDOC, ALG11, AMDHD1, AMT, ARF1, ARNT, ARPC2, ARRB2, ASS1, ATP1A1, ATP6V0A4, BMP8A, CACNA1C, CASP3, CASP5, CCDC12, CCKAR, CCL14, CCL28, CNOT4, COL5A1, COP1, COX8C, CR2, CTBP1, CTNNBIP1, CTSL, CYP2A13, CYP2C19, DSG2, EHHADH, ERCC1, EXOC3, EXTL3, F13A1, FBXW11, FCGR2B, FCGR3A, FGFR1, FTH1, GALNT1, GOSR1, GRIN2D, GSTA1, GSTM1, GTF2F2, HK3, HLA-DPA1, HLA-G, IFNA10, IKBKB, IKBKE, IL1A, IL24, IL4, IMPA1, ITGB2, ITPR3, KIR3DL1, KMO, LAMC1, LAMC2, LDHA, LDHAL6A, LPCAT3, MAP2K2, MAP3K7, MAPK14, MAPK3, MDH2, MDM2, MS4A1, MT-CO1, MTR, NCR1, NDUFA2, NEU4, NFKB1, NFKBIA, NFKBIE, PARS2, PC, PDPK1, PECAM1, PEX11G, PFKP, PIK3R5, PIP5K1A, PLA2G2C, PLA2G4A, PLA2G4B, PLA2G5, PLCD4, PLTP, POLA2, POLD1, POLR3C, POLR3F, PRKAG2, PRKX, PRSS1, PSMC6, PYGL, RAC3, RFXANK, ROBO3, RPS17, SCNN1G, SETD1B, SLC1A2, SMAD1, SMAD3, SMAD4, SOS1, ST8SIA1, STX4, TCF7, TDG, TGFA, TGFB1, TPM1, TPM3, UBE3A, UGT1A1, UGT1A8, UGT2A3, UGT2B11, ULK2
Column: Data_Sheet_2.xlsx-Table_S9-Unnamed_27
Caption: of DEGs is shown in Supplementary Figure S1, and all DEGs are listed in **Supplementary Table S1**  Click here for additional data file

Genes (134): ABCB4, ABCB9, ACACA, ACOX3, ACTG1, ACTN1, ADCY1, ADIPOQ, AIRE, AKT1, AKT2, ALDH18A1, ALDH3A2, ALDOB, ALG8, APEX2, ASPA, BEX3, BRAF, C1QC, C8B, CAB39, CAD, CALML5, CANT1, CASP3, CBS, CCKBR, CD22, CDH1, CGA, CHDH, CHP2, CNOT7, COL4A6, COX7A1, CTNNA1, CUL2, CYP2C8, DAAM2, DGKQ, DLAT, DMD, DNALI1, DOT1L, DVL3, ENO1, F11, FCGR2B, FGF14, FLT3, GADD45A, GALT, GLA, GNAI1, GNB3, GPI, GSK3B, GSTA2, GTF2F1, HCST, HEMK1, HLA-DPB1, HLA-DQA2, HMGCS1, IFNA13, IFNA17, IKBKB, IL12B, IL5, IMPA2, IQGAP3, IRS2, ITGA2B, ITPKA, ITPR3, JAK1, KIR3DL2, LTBR, MAGOHB, MAP2K3, MAPK1, MAPK13, MAPK3, MARS2, MYC, MYL12A, MYL6, NCK1, NDUFA3, NEFH, NUCLEOLIN, OR11G2, PAFAH1B2, PCCB, PDPK1, PERP, PIK3R5, PLA2G2A, PLA2G2F, POLD1, POLD2, POLR2D, POLR3G, PRKACA, PSENEN, PSMD1, RAC3, RB1, RPL26, RPS6KA2, RPS6KB2, SDHA, SNAP25, SOS1, SPRED1, ST3GAL2, STAT5A, SUCLA2, TCF7, TCF7L2, TFRC, TNFRSF1A, TOP3B, UBE2G2, UBE2R2, UGT1A3, UGT1A4, UGT1A7, UGT2A3, UGT2B10, UGT2B11, VPS28, WNT9B
Column: Data_Sheet_2.xlsx-Table_S9-Unnamed_28
Caption: of DEGs is shown in Supplementary Figure S1, and all DEGs are listed in **Supplementary Table S1**  Click here for additional data file

Genes (133): ABL1, ACACB, ACER1, ACSL5, ADCY3, ADH1A, AKT2, ALDH2, ALDH5A1, ALDH7A1, ALG2, ALOX12, AMACR, AMPD1, AP1B1, ATP1A3, ATP6V0A2, ATP6V0E2, C8A, CACNA1C, CACNA2D3, CALML5, CARS1, CBS, CCL15, CD22, CD79A, CD79B, CFTR, CHMP2B, COP1, COX7A2, CTLA4, CYP2C9, CYP3A7, DMD, ETNK2, FGF17, GADD45G, GNAI2, GNE, GRB2, GRIA1, GSR, GTF2E2, HIBCH, HLA-DPB1, HLA-DQA1, HLA-DRB4, HSPA1A, HSPA8, IFNA14, IKBKB, IL10, IL12A, ITGA11, ITGA7, ITGB7, ITPA, ITPKB, JAG2, JAK2, JAM2, KRAS, LAMB2, LCMT1, LIG3, LRP1, MAP2K1, MAPK1, MAPK12, MAPK3, MAT1A, MDH1, MDM2, MTMR7, NCR2, NDUFA1, NFAT5, NFATC4, NOD2, NPY1R, NSD2, NTSR1, OR11L1, PIAS2, PIGR, PIK3R5, PIP5K1A, PKM, PLA2G12B, PLA2G2D, PLA2G4A, PLA2G4E, PLA2G5, POLD2, POLR2C, POLR2L, POLR3B, POLR3F, PRKACB, PRKX, PSMC4, PTK2, RAC1, RNASEH2A, RPL24, RPS6KA3, RXRA, SAT1, SHH, SMAD2, SMAD4, SSBP1, ST3GAL1, STAG1, SUCLG1, TBL1XR1, TCF7, TCF7L2, TENT4A, TKFC, TLR5, TNFRSF1A, UBE2G1, UGT1A1, UGT1A4, UGT2B15, UGT2B7, USE1, VEGFD, WARS2, WNT7A
Column: Data_Sheet_2.xlsx-Table_S9-Unnamed_29
Caption: of DEGs is shown in Supplementary Figure S1, and all DEGs are listed in **Supplementary Table S1**  Click here for additional data file

Genes (131): ABCB1, ABL2, ADCY2, ADH1A, AHCYL2, AKT3, ALDH5A1, ALDH7A1, AMPD3, ASS1, ATP1A2, ATP6V0D1, B4GALT5, BTRC, CAB39L, CACNA1D, CACNA2D3, CALML5, CAMK2A, CFL2, COX4I1, COX8C, CSF2, CSNK2A1, CTH, CTSK, CYP2C9, CYP3A7, DGKB, DLD, DNM2, DPAGT1, DVL2, EHHADH, EI24, EXOSC8, F13B, FGF16, FLT3LG, FMO5, FYN, GAD1, GFUS, GNG3, GOT2, GRB2, GSS, GSTA4, GZMB, HDC, HLA-DQB1, HLA-DRB1, HLA-DRB5, HLA-G, IARS1, IFNA21, IL2, ILK, IRS2, ITGA5, ITGAV, ITGB1, ITPK1, JAK3, KIT, LAMB3, LEPR, LPCAT2, LSM7, MAP2K1, MAP2K5, MAP2K6, MAP2K7, MAP3K7, MAPK1, MAPK13, MAPK14, MAPK3, MMP7, MMUT, MT-CO3, MVB12A, MYC, NAGK, NAGS, NFATC4, NFKB1, NPY2R, NUDT2, OR5P2, PDE3B, PDGFRB, PEX5, PFKP, PIK3R5, PIP5K1B, PLA2G12B, PLA2G1B, PLA2G4A, PLPP1, POLE, POLR1H, POLR3F, PRKACG, PSMB3, RASSF1, RB1, RELA, RFXANK, RPL29, SEC61G, SELL, SEMA6D, SMAD4, STX5, SUCLA2, SV2C, TAF4B, TCF7L2, TIRAP, TNFRSF13B, TRIM37, TUBA3D, UGT1A1, UGT1A3, UGT1A6, ULK2, UROD, VAV2, WNT1, WNT9A
Column: Data_Sheet_2.xlsx-Table_S9-Unnamed_30
Caption: of DEGs is shown in Supplementary Figure S1, and all DEGs are listed in **Supplementary Table S1**  Click here for additional data file

Genes (123): ABCC1, ABCC8, ABL1, ACTG1, ADCY1, ADCY3, AKR1B1, AKT3, AMPD2, APOC3, APOE, ASAH2B, ASNS, ATP6V1H, BDH2, BPGM, C1GALT1C1, C7, C8A, CACNA1D, CAMK2B, CASP1, CASP3, CD40LG, CDIPT, CER1, CFL1, CFL2, CHERP, CHIT1, CHP2, CLDN18, COL2A1, COX6C, CPEB1, CREB1, CTH, CYP2C19, DAO, DGKG, EHHADH, EMD, ETS1, FBXW8, FLNC, FLT3, FLT4, GPX7, GRIA2, GSK3B, GSTA4, HLA-DQA1, HLA-DRA, HLA-DRB3, HMGCS2, HRAS, IFNA16, IFNA6, IL13RA2, INPP5J, ITGB2, JAK3, KDR, KIR3DL1, KRAS, LAMC1, LAMC2, LCMT2, LPAR1, MAP2K1, MAPK14, MLYCD, NCK1, NFATC3, NFKB1, NFKBIA, NTHL1, NUMBL, OGDHL, OR5P3, PC, PHKB, PIK3CA, PIK3R5, PIP5K1B, PIPOX, PLA2G5, PLD1, PLK1, PRF1, PRIM1, PSMC5, PTGS2, RAC1, RFC1, RFT1, RHOD, RPL28, RPS6, RRM1, RXFP1, SCNN1B, SESN2, SHC4, SLC11A2, SLC8A1, SMURF2, STAT5B, STX4, SUCLG2, TAF6, TARS2, TCF7L2, TNFRSF1B, TP53, UGT1A1, UGT1A10, UGT1A3, UGT1A5, UGT2B4, VCAM1, VDAC1, WNT7B
Column: Data_Sheet_2.xlsx-Table_S9-Unnamed_31
Caption: of DEGs is shown in Supplementary Figure S1, and all DEGs are listed in **Supplementary Table S1**  Click here for additional data file

Paper: PMC6799077 (part 2 of 6)
